Source: Rummagene, which extracts columns of genes from supplementary tables. Genes are given as human symbols even where the study used another organism, and not in the table's order.

Genes (8): PTX3, RPS9, BMP15, DNMT1, GDF9, FSHR, TNFAIP6, RPL19
Column: pone.0221663.s005.xlsx-5_PCR_Amplification_Results-Target_Name; pone.0221663.s005.xlsx-6_RQ_Sample_results-Target_Name
Caption: Data from experiment 5.(1) Frequency table of nuclear stage; results of mean fluorescence intensity of (2) H2DCF-DA (ROS) and (3) MCB (GSH); (4) results of mtDNA copy number; and results of RT-qPCR: (5) amplification and (6) relative quantification.(XLSX)  Click here for additional data file

Paper: PMC6707569
